Paper: PMC8433181
Source: Rummagene, which extracts columns of genes from supplementary tables. Genes are given as human symbols even where the study used another organism, and not in the table's order.

Column: 41598_2021_97258_MOESM4_ESM.csv--GeneName
Caption: (50 protein-coding and 4 non-coding) and 601 edges from the Tan module (Supplementary File **3**)  Supplementary Information 4
Genes (303): ABTB2 ACHE ACSL5 ACY3 ADAMTS6 ADAR ADGRG7 AGBL2 AKAP7 AKNA ANXA2R APOBEC3F APOL1 APOL2 APOL6 ATF3 ATP10B ATP8A1 B2M B3GNT7 BAHCC1 BATF2 BCL2L14 BIRC3 BLZF1 BST2 BTC BTN3A1 BTN3A2 BTN3A3 C17orf67 C1R C1S C2 C4orf33 CADPS2 CARD16 CASP1 CASP4 CASP7 CASP8 CAVIN2 CCL20 CCR1 CD274 CD47 CD74 CDK18 CEACAM1 CFB CFH CIMAP1B CMPK2 CMTR1 CNP CPEB2 CSF1 CTSO CTSS CXCL1 CXCL10 CXCL11 CXCL2 CXCL3 CXCL8 CYP2B6 CYP2J2 CYTH1 DCP1A DDX60 DDX60L DGLUCY DHX58 DNPEP DPYD DTX3L DUSP10 EBF4 EIF2AK2 ELOVL7 EPSTI1 ERAP1 ERAP2 ETV6 ETV7 FAM111A FBXO6 FMOD GANC GBP1 GBP2 GBP3 GBP4 GCA GLRX GPR158 GRINA GRIP2 GSDMB GSDMD GTPBP1 HAPLN3 HELZ2 HERC5 HERC6 HES4 HFE HLA-A HLA-B HLA-C HLA-E IFI27 IFI35 IFI44 IFI44L IFI6 IFIH1 IFIT1 IFIT2 IFIT3 IFIT5 IFITM1 IFITM2 IFITM3 IKBKE IL15 IL15RA IL17RC IL22RA1 IL2RG IL7 INHBA IRF1 IRF2 IRF9 ISG15 ISG20 KCNT2 KIAA1217 KLF4 KLHDC7B LAMP3 LAP3 LGALS3BP LIPA LNPEP MAFF MAP2 MAP3K14 MAPK8IP2 MARVELD3 MASTL MFSD12 MLKL MOB3C MOV10 MT2A MUC13 MUC3A MX1 MYD88 NAMPT NANS NAPA NBN NCOA7 NDUFA9 NEURL3 NFKBIZ NIPSNAP3A NLRC5 NME7 NMI NOD1 NR1I2 NT5C3A NUB1 OAS1 OAS2 OAS3 OASL OGFR OPTN OSMR PABIR3 PARP10 PARP12 PARP14 PARP9 PATL2 PCGF5 PCK2 PFKFB4 PGGHG PHF11 PIK3AP1 PKD2L1 PLAAT4 PLEKHA4 PLEKHA7 PLEKHN1 PLSCR1 PMAIP1 PML PNPT1 PODXL PPM1K PRKCE PRKD2 PRRG4 PSMB10 PSMB8 PSMB9 PSME1 PSME2 PXK RASGRP3 RBCK1 RBM43 REC8 RFX5 RIGI RILP RNF213 RNF31 RSAD2 RTP4 SAMD9 SAMD9L SAMHD1 SCLT1 SERPING1 SERTAD1 SHFL SIDT1 SLC15A3 SLC25A28 SLCO4C1 SLFN12 SMPD3 SMTNL1 SOD2 SP100 SP110 SP140L SPTBN5 SQOR STARD4 STAT1 STAT2 STOML1 STX17 SUSD3 TAP1 TAP2 TAPBP TAPBPL TDRD7 TGM2 TICAM1 TLE4 TLR3 TLR7 TMCO4 TMEM140 TMEM51 TMEM62 TNFAIP2 TNFAIP3 TNFRSF10A TNFRSF11A TNFRSF11B TNFRSF14 TNFSF10 TRAFD1 TRANK1 TRIM14 TRIM21 TRIM22 TRIM25 TRIM26 TRIM38 TRIM5 TRIM56 TRIM6 TRIM69 TTC39B TYMP UBA7 UBD UBE2L6 UNC93B1 USP18 VAMP5 WHAMM XAF1 XRN1 ZBTB42 ZC3HAV1 ZCCHC2 ZMYND15 ZNF107 ZNFX1

Column: 41598_2021_97258_MOESM4_ESM.csv--EnsembleGeneID
Caption: (50 protein-coding and 4 non-coding) and 601 edges from the Tan module (Supplementary File **3**)  Supplementary Information 4
Genes (301): ABTB2 ACHE ACSL5 ACY3 ADAMTS6 ADAR ADGRG7 AGBL2 AKAP7 AKNA ANXA2R APOBEC3F APOL1 APOL2 APOL6 ATF3 ATP10B ATP8A1 B2M B3GNT7 BAHCC1 BATF2 BCL2L14 BIRC3 BLZF1 BST2 BTC BTN3A1 BTN3A2 BTN3A3 C17orf67 C1R C1S C2 C4orf33 CADPS2 CARD16 CASP1 CASP4 CASP7 CASP8 CAVIN2 CCL20 CCR1 CD274 CD47 CD74 CDK18 CEACAM1 CFB CFH CIMAP1B CMPK2 CMTR1 CNP CPEB2 CSF1 CTSO CTSS CXCL1 CXCL10 CXCL11 CXCL2 CXCL3 CXCL8 CYP2B6 CYP2J2 CYTH1 DCP1A DDX60 DDX60L DGLUCY DHX58 DNPEP DPYD DTX3L DUSP10 EBF4 EIF2AK2 ELOVL7 EPSTI1 ERAP1 ERAP2 ETV6 ETV7 FAM111A FBXO6 FMOD GANC GBP1 GBP2 GBP3 GBP4 GCA GLRX GPR158 GRINA GRIP2 GSDMB GSDMD GTPBP1 HAPLN3 HELZ2 HERC5 HERC6 HES4 HLA-A HLA-B HLA-C HLA-E IFI27 IFI35 IFI44 IFI44L IFI6 IFIH1 IFIT1 IFIT2 IFIT3 IFIT5 IFITM1 IFITM2 IFITM3 IKBKE IL15 IL15RA IL17RC IL22RA1 IL2RG IL7 INHBA IRF1 IRF2 IRF9 ISG15 ISG20 KCNT2 KIAA1217 KLF4 KLHDC7B LAMP3 LAP3 LGALS3BP LIPA LNPEP MAFF MAP2 MAP3K14 MAPK8IP2 MARVELD3 MASTL MFSD12 MLKL MOB3C MOV10 MT2A MUC13 MUC3A MX1 MYD88 NAMPT NANS NAPA NBN NCOA7 NDUFA9 NEURL3 NFKBIZ NIPSNAP3A NLRC5 NME7 NMI NOD1 NR1I2 NT5C3A NUB1 OAS1 OAS2 OAS3 OASL OGFR OPTN OSMR PABIR3 PARP10 PARP12 PARP14 PARP9 PATL2 PCGF5 PCK2 PFKFB4 PGGHG PHF11 PIK3AP1 PKD2L1 PLAAT4 PLEKHA4 PLEKHA7 PLEKHN1 PLSCR1 PMAIP1 PML PNPT1 PODXL PPM1K PRKCE PRKD2 PRRG4 PSMB10 PSMB8 PSMB9 PSME1 PSME2 PXK RASGRP3 RBCK1 RBM43 REC8 RFX5 RIGI RILP RNF213 RNF31 RSAD2 RTP4 SAMD9 SAMD9L SAMHD1 SCLT1 SERPING1 SERTAD1 SHFL SIDT1 SLC15A3 SLC25A28 SLCO4C1 SLFN12 SMPD3 SMTNL1 SP100 SP110 SP140L SPTBN5 SQOR STARD4 STAT1 STAT2 STOML1 STX17 SUSD3 TAP1 TAP2 TAPBP TAPBPL TDRD7 TGM2 TICAM1 TLE4 TLR3 TLR7 TMCO4 TMEM140 TMEM51 TMEM62 TNFAIP2 TNFAIP3 TNFRSF10A TNFRSF11A TNFRSF11B TNFRSF14 TNFSF10 TRAFD1 TRANK1 TRIM14 TRIM21 TRIM22 TRIM25 TRIM26 TRIM38 TRIM5 TRIM56 TRIM6 TRIM69 TTC39B TYMP UBA7 UBD UBE2L6 UNC93B1 USP18 VAMP5 WHAMM XAF1 XRN1 ZBTB42 ZC3HAV1 ZCCHC2 ZMYND15 ZNF107 ZNFX1

Column: 41598_2021_Article_97258.nxml--Gene_name; 41598_2021_Article_97258.nxml--Ensembl_Gene_ID
Caption: reported as IFN-related were included in our final list. Adopting this approach, we identified **2**  Novel IFN sensitive genesENSG00000072858ENSG00000108669ENSG00000117475ENSG00000123992ENSG00000133321ENSG00000142961ENSG00000143156ENSG00000144596ENSG00000151025ENSG00000161091ENSG00000162687ENSG00000166689ENSG00000178719ENSG00000196247ENSG00000213500ENSG00000214872ENSG00000223960ENSG00000225131ENSG00000225963ENSG00000228318ENSG00000229241ENSG00000229474ENSG00000229644ENSG00000230795ENSG00000238000ENSG00000272512ENSG00000067221ENSG00000095380ENSG00000118322ENSG00000135378ENSG00000136783ENSG00000142102ENSG00000144820ENSG00000162542ENSG00000165923ENSG00000187583ENSG00000227403ENSG00000228203ENSG00000260336ENSG00000081803
Genes (27): ADGRG7 AGBL2 ATP10B BLZF1 CADPS2 CYTH1 DNPEP GPR158 GRINA GRIP2 KCNT2 MFSD12 MOB3C NANS NIPSNAP3A NME7 PATL2 PGGHG PLAAT4 PLEKHA7 PLEKHN1 PRRG4 SIDT1 SMTNL1 STOML1 TMCO4 ZNF107

Column: 41598_2021_97258_MOESM3_ESM.csv--ensemble_gene_id
Caption: baseline levels in Huh7 compared to Huh7.5 (basal higher expression in the latter) (Fig. **2**)  Supplementary Information 3
Genes (340): ABTB2 ACHE ACSL5 ACY3 ADAMTS6 ADAR ADGRG7 AGBL2 AKAP7 AKNA ANXA2R APOBEC3F APOL1 APOL2 APOL6 ARL14 ATF3 ATP10B ATP8A1 B2M B3GNT7 BAHCC1 BATF2 BATF3 BCL2L14 BIRC3 BLZF1 BST2 BTC BTN3A1 BTN3A2 BTN3A3 C17orf67 C1R C1S C2 C4orf33 CADPS2 CARD16 CASP1 CASP4 CASP7 CASP8 CAVIN2 CCL20 CCR1 CCR3 CD274 CD47 CD74 CDK18 CEACAM1 CFB CFH CHGB CHST11 CIMAP1B CMPK2 CMTR1 CNP COL11A1 CPEB2 CSF1 CTSO CTSS CXCL1 CXCL10 CXCL11 CXCL2 CXCL3 CXCL8 CYP27B1 CYP2B6 CYP2J2 CYTH1 DCP1A DDX60 DDX60L DGKE DGLUCY DHX58 DNPEP DPYD DTX3L DUSP10 EBF4 EGR1 EIF2AK2 ELOVL7 EPSTI1 ERAP1 ERAP2 ETV6 ETV7 FABP3 FAM111A FBXO6 FMOD FOS GANC GBP1 GBP2 GBP3 GBP4 GCA GLRX GPR158 GRINA GRIP2 GSDMB GSDMD GTPBP1 HAPLN3 HAS3 HELZ2 HERC5 HERC6 HES4 HLA-A HLA-B HLA-C HLA-E IFI27 IFI35 IFI44 IFI44L IFI6 IFIH1 IFIT1 IFIT2 IFIT3 IFIT5 IFITM1 IFITM2 IFITM3 IKBKE IL15 IL15RA IL17RC IL22RA1 IL2RG IL7 INHBA IRF1 IRF2 IRF9 ISG15 ISG20 KANK3 KCNT2 KIAA1217 KLF4 KLHDC7B LAMP3 LAP3 LGALS3BP LIPA LNPEP MAFF MAP2 MAP3K14 MAPK8IP2 MARVELD3 MASTL MCOLN2 MFSD12 MGAM2 MLKL MOB3C MOV10 MT2A MUC13 MUC3A MX1 MYD88 NAMPT NANS NAPA NAT1 NAT8 NBN NCOA7 NDUFA9 NEURL3 NFKBIZ NINJ2 NIPSNAP3A NLRC5 NME7 NMI NOD1 NR1I2 NT5C3A NUB1 OAS1 OAS2 OAS3 OASL OGFR OPTN OSMR PABIR3 PARP10 PARP12 PARP14 PARP9 PATL2 PCGF5 PCK2 PDE11A PDGFRL PFKFB4 PGGHG PHF11 PI3 PIK3AP1 PKD2L1 PLAAT4 PLEKHA4 PLEKHA7 PLEKHN1 PLSCR1 PMAIP1 PML PNPT1 PODXL PPM1K PRKCE PRKCH PRKD2 PRRG4 PSMB10 PSMB8 PSMB9 PSME1 PSME2 PTX3 PXK RASGRP3 RBCK1 RBM43 REC8 RFX5 RIGI RILP RNF213 RNF31 RSAD2 RTP4 SAMD9 SAMD9L SAMHD1 SCLT1 SEC16B SERPING1 SERTAD1 SHFL SIDT1 SIX1 SLC15A3 SLC25A28 SLC26A3 SLC51B SLCO4C1 SLFN12 SMPD3 SMTNL1 SP100 SP110 SP140L SPTBN5 SQOR STARD4 STAT1 STAT2 STOML1 STX17 SUSD3 TAP1 TAP2 TAPBP TAPBPL TDRD7 TEKTIP1 TENT5C TESK2 TGM2 TICAM1 TLE4 TLR3 TLR7 TMCO4 TMEM102 TMEM140 TMEM154 TMEM51 TMEM62 TNFAIP2 TNFAIP3 TNFRSF10A TNFRSF11A TNFRSF11B TNFRSF14 TNFSF10 TRAFD1 TRANK1 TRIM14 TRIM21 TRIM22 TRIM25 TRIM26 TRIM38 TRIM5 TRIM56 TRIM6 TRIM69 TRIM9 TTC39B TYMP UBA7 UBD UBE2L6 UNC93B1 USP18 VAMP5 WHAMM XAF1 XRN1 ZBTB42 ZC3H12C ZC3HAV1 ZCCHC2 ZG16 ZIK1 ZMYND15 ZNF107 ZNF391 ZNF416 ZNF461 ZNFX1

Column: 41598_2021_97258_MOESM2_ESM.csv--ensembl_gene_id
Caption: expressed gene lists at the set cut-off values can be found in Supplementary File **1**  Supplementary Information 2
Genes (368): ABHD8 ABTB2 ACHE ACY3 ADAM28 ADAMTS10 ADAMTS6 ADAR ADGRG7 ALKBH7 AMACR ANXA2R APOBEC3F APOL1 APOL2 APOL6 ATF3 ATP10B ATP8A1 AXL B2M B3GNT7 BAHCC1 BATF2 BCL2L14 BIRC3 BLZF1 BST2 BTC BTN3A1 BTN3A2 BTN3A3 C17orf67 C1QTNF12 C1R C1S C1orf35 C2 C4orf33 C4orf54 CARD16 CASKIN1 CASP1 CASP4 CASP7 CASP8 CAVIN2 CCDC107 CCL20 CCL4 CCR1 CD274 CD38 CDK18 CEACAM1 CFB CFD CFH CHRNA1 CIMAP1B CMPK2 CMTR1 CNP COMTD1 CSDC2 CSF1 CTSS CTXN1 CXCL1 CXCL10 CXCL11 CXCL2 CXCL8 CYP2B6 CYP2J2 CYTH1 DDX60 DDX60L DGKE DGLUCY DHX58 DNAJA1 DNPEP DTX3L DZIP1 EBF4 EFNA2 EIF2AK2 ELF5 ENKD1 EPSTI1 ERAP1 ERAP2 EREG ETV6 ETV7 FAM111A FAM171A1 FAM43B FBXO17 FBXO6 FIGNL2 FOXJ1 FTH1 GALNT12 GBP1 GBP2 GBP3 GBP4 GNB4 GPR158 GRINA GRIP2 GSDMB GSDMD GSTO2 GTF2IRD2B HAGHL HAPLN3 HCAR2 HCAR3 HELZ2 HERC5 HERC6 HES4 HK1 HLA-A HLA-B HLA-C HLA-E HPDL HSD11B1L HYAL4 ICAM2 IFI27 IFI35 IFI44 IFI44L IFI6 IFIH1 IFIT1 IFIT2 IFIT3 IFIT5 IFITM1 IFITM2 IFITM3 IKBKE IL15 IL15RA IL22RA1 IL2RG IL7 IRF1 IRF2 IRF9 IRS2 ISG15 ISG20 KANK3 KCNT2 KIAA1217 KISS1R KLF6 KLHDC7B LAMP3 LAP3 LGALS3BP LIF LMNTD2 LNPEP LOC102724023 LRFN3 LYL1 MAB21L2 MAFF MAP2 MAPK8IP2 MAPKAP1 MARVELD3 MASTL METTL26 MFSD12 MGAM2 MLKL MMP11 MNX1 MOB3C MOV10 MRPL12 MT1M MT2A MUC13 MUC3A MX1 MXRA8 MYD88 NAMPT NANOS1 NAPA NCMAP NCOA7 NEU4 NEURL3 NFIX NLRC5 NMI NNMT NR1I2 NRTN NT5C3A NUAK2 NUB1 OAS1 OAS2 OAS3 OASL OCEL1 OGFR OPTN OSMR PABIR3 PARP10 PARP12 PARP14 PARP9 PATL2 PCDHA3 PCGF5 PCSK4 PDGFRL PET117 PFKFB4 PHF11 PHGR1 PIK3AP1 PKD2L1 PLAAT4 PLEKHA4 PLEKHA7 PLEKHN1 PLSCR1 PMAIP1 PML PNPT1 PPM1K PPP1R14A PRADC1 PRCD PRKD2 PRRG4 PSAPL1 PSMB10 PSMB8 PSMB9 PSME1 PSME2 PTX3 PUSL1 PWWP2B PXK RASGRP3 RASIP1 RBCK1 RBM43 REC8 REX1BD RHCE RIGI RNF213 RNF39 RSAD2 RTP4 SAMD9 SAMD9L SAMHD1 SCLT1 SEC16B SEMA6B SERPING1 SHFL SHISA5 SHISA8 SIDT1 SIX1 SLC15A3 SLC1A3 SLC25A28 SLC33A2 SLC39A3 SLC5A9 SLCO4C1 SLFN12 SMPD3 SMTNL1 SNORC SOCS1 SP100 SP110 SP140L SPON2 SQOR STARD4 STAT1 STAT2 STX17 SUSD3 SYCE1L TAP1 TAP2 TAPBP TAPBPL TBX1 TDRD7 TEKTIP1 TFDP2 TFEC TGM2 THOC3 TICAM1 TLE4 TLR3 TLR7 TMEM140 TMEM178A TMEM62 TNFAIP3 TNFRSF10D TNFRSF11A TNFRSF11B TNFRSF14 TNFSF10 TRAFD1 TRANK1 TRIM14 TRIM21 TRIM22 TRIM25 TRIM26 TRIM38 TRIM5 TRIM56 TRIM69 TTC39B TYMP UBA7 UBD UBE2L6 UBL3 UBTD1 UNC93B1 URAD USP18 VASN VGF XAF1 XRN1 ZC3HAV1 ZCCHC2 ZIC2 ZNF107 ZNF219 ZNF428 ZNF497 ZNF580 ZNF837 ZNF865 ZNFX1

Column: 41598_2021_97258_MOESM2_ESM.csv--gene_symbol
Caption: expressed gene lists at the set cut-off values can be found in Supplementary File **1**  Supplementary Information 2
Genes (367): ABHD8 ABTB2 ACHE ACY3 ADAM28 ADAMTS10 ADAMTS6 ADAR ADGRG7 ALKBH7 AMACR ANXA2R APOBEC3F APOL1 APOL2 APOL6 ATF3 ATP10B ATP8A1 AXL B2M B3GNT7 BAHCC1 BATF2 BCL2L14 BIRC3 BLZF1 BST2 BTC BTN3A1 BTN3A2 BTN3A3 C17orf67 C1QTNF12 C1R C1S C1orf35 C2 C4orf33 CARD16 CASKIN1 CASP1 CASP4 CASP7 CASP8 CAVIN2 CCDC107 CCL20 CCL4 CCR1 CD274 CD38 CDK18 CEACAM1 CFB CFD CFH CHRNA1 CIMAP1B CMPK2 CMTR1 CNP COMTD1 CSDC2 CSF1 CTSS CTXN1 CXCL1 CXCL10 CXCL11 CXCL2 CXCL8 CYP2B6 CYP2J2 CYTH1 DDX60 DDX60L DGKE DGLUCY DHX58 DNAJA1 DNPEP DTX3L DZIP1 EBF4 EFNA2 EIF2AK2 ELF5 ENKD1 EPSTI1 ERAP1 ERAP2 EREG ETV6 ETV7 FAM111A FAM171A1 FAM43B FBXO17 FBXO6 FIGNL2 FOXJ1 FTH1 GALNT12 GBP1 GBP2 GBP3 GBP4 GNB4 GPR158 GRINA GRIP2 GSDMB GSDMD GSTO2 GTF2IRD2B HAGHL HAPLN3 HCAR2 HCAR3 HELZ2 HERC5 HERC6 HES4 HFE HK1 HLA-A HLA-B HLA-C HLA-E HPDL HSD11B1L HYAL4 ICAM2 IFI27 IFI35 IFI44 IFI44L IFI6 IFIH1 IFIT1 IFIT2 IFIT3 IFIT5 IFITM1 IFITM2 IFITM3 IKBKE IL15 IL15RA IL22RA1 IL2RG IL7 IQCJ-SCHIP1 IRF1 IRF2 IRF9 IRS2 ISG15 ISG20 KANK3 KCNT2 KIAA1217 KISS1R KLF6 KLHDC7B LAMP3 LAP3 LGALS3BP LIF LMNTD2 LNPEP LRFN3 LYL1 MAB21L2 MAFF MAP2 MAPK8IP2 MAPKAP1 MARVELD3 MASTL METTL26 MFSD12 MLKL MMP11 MNX1 MOB3C MOV10 MRPL12 MT1M MT2A MUC13 MUC3A MX1 MXRA8 MYD88 NAMPT NANOS1 NAPA NCMAP NCOA7 NEU4 NEURL3 NFIX NLRC5 NMI NNMT NR1I2 NRTN NT5C3A NUAK2 NUB1 OAS1 OAS2 OAS3 OASL OCEL1 OGFR OPTN OSMR PABIR3 PARP10 PARP12 PARP14 PARP9 PATL2 PCDHA3 PCGF5 PCSK4 PDGFRL PET117 PFKFB4 PHF11 PHGR1 PIK3AP1 PKD2L1 PLAAT4 PLEKHA4 PLEKHA7 PLEKHN1 PLSCR1 PMAIP1 PML PNPT1 PPM1K PPP1R14A PRADC1 PRCD PRKD2 PRRG4 PSAPL1 PSMB10 PSMB8 PSMB9 PSME1 PSME2 PTX3 PUSL1 PWWP2B PXK RASGRP3 RASIP1 RBCK1 RBM43 REC8 REX1BD RHCE RIGI RNF213 RNF39 RSAD2 RTP4 SAMD9 SAMD9L SAMHD1 SCLT1 SEC16B SEMA6B SERPING1 SHFL SHISA5 SHISA8 SIDT1 SIX1 SLC15A3 SLC1A3 SLC25A28 SLC33A2 SLC39A3 SLC5A9 SLCO4C1 SLFN12 SMPD3 SMTNL1 SNORC SOCS1 SP100 SP110 SP140L SPON2 SQOR STARD4 STAT1 STAT2 STX17 SUSD3 SYCE1L TAP1 TAP2 TAPBP TAPBPL TBX1 TDRD7 TEKTIP1 TFDP2 TFEC TGM2 THOC3 TICAM1 TLE4 TLR3 TLR7 TMEM140 TMEM178A TMEM62 TNFAIP3 TNFRSF10D TNFRSF11A TNFRSF11B TNFRSF14 TNFSF10 TRAFD1 TRANK1 TRIM14 TRIM21 TRIM22 TRIM25 TRIM26 TRIM38 TRIM5 TRIM56 TRIM69 TTC39B TYMP UBA7 UBD UBE2L6 UBL3 UBTD1 UNC93B1 URAD USP18 VASN VGF XAF1 XRN1 ZC3HAV1 ZCCHC2 ZIC2 ZNF107 ZNF219 ZNF428 ZNF497 ZNF580 ZNF837 ZNF865 ZNFX1
